Source: Rummagene, which extracts columns of genes from supplementary tables. Genes are given as human symbols even where the study used another organism, and not in the table's order.

Genes (9): ACAN COL10A1 COL1A1 COL1A2 COL2A1 GAPDH MMP13 RUNX2 SOX9
Column: TERM-14-1296.nxml--Target_genes
Caption: synthesized using the QuantiTect Reverse Transcription Kit (Qiagen Inc., Hilden, Germany) at 42°C for **1**  Primers used for reverse‐transcriptase–polymerase chain reactionGAPDHCOL1A1COL1A2COL2A1COL10A1SOX9MMP13ACANRUNX2

Paper: PMC7540669
